Paper: PMC7418801
Gene lists read by software from the paper's tables and supplementary files (Rummagene). Names were converted to human gene symbols, whatever the organism studied; row order is not kept.

Column: CTM2-10-e125-s001.docx-0-RNAs; CTM2-10-e125-s001.docx-2-Genes
Caption: Supporting Information  Click here for additional data file
Genes (9): BHLHA15, CEP72, DPEP1, ERAP2, FOXN3, LRIG1, NID1, SDK1, ZW10
